Paper: PMC3904546
Source: Rummagene, which extracts columns of genes from supplementary tables. Genes are given as human symbols even where the study used another organism, and not in the table's order.

Column: v1.xml-Table_1-Gene_symbol
Genes (19): COMT, CYP11A1, CYP17A1, CYP19A1, CYP1A1, CYP3A4, CYP3A7, HSD17B1, HSD17B2, HSD17B3, HSD3B1, HSD3B2, SRD5A1, SRD5A2, STAR, STARD3, STS, SULT1E1, SULT2A1
